Paper: PMC9097603
Source: Rummagene, which extracts columns of genes from supplementary tables. Genes are given as human symbols even where the study used another organism, and not in the table's order.

Column: Table_2.xlsx-Sheet1-Sample
Caption: (American trypanosomiasis), Epithelial cell signaling in Helicobacter pylori infection and Amyotrophic lateral sclerosis (ALS) (**Table S2**)  Click here for additional data file
Genes (5): CA3, ATP6AP1, CA4, CA1, CA2
